Source: Rummagene, which extracts columns of genes from supplementary tables. Genes are given as human symbols even where the study used another organism, and not in the table's order.

Genes (774): ACTR10 ACTR1A ACTR1B AHCYL1 AKT1 AKT2 AKT3 ANAPC1 ANAPC10 ANAPC11 ANAPC13 ANAPC2 ANAPC4 ANAPC5 ANAPC7 AP1B1 AP1G1 AP1M1 AP1M2 AP1S1 AP1S2 AP1S3 AP2A1 AP2A2 AP2B1 AP2M1 AP2S1 AREL1 ARF1 ARIH2 ASB1 ASB10 ASB11 ASB12 ASB13 ASB14 ASB15 ASB16 ASB17 ASB18 ASB2 ASB3 ASB4 ASB5 ASB6 ASB7 ASB8 ASB9 ATG14 ATG7 B2M BCAP31 BCL10 BECN1 BLK BLMH BLNK BTBD1 BTBD6 BTK BTLA BTN1A1 BTN2A1 BTN2A2 BTN3A1 BTN3A2 BTN3A3 BTNL2 BTNL8 BTNL9 BTRC C3 CALM1 CALR CANX CAPZA1 CAPZA2 CAPZA3 CAPZB CARD11 CBLB CBLL2 CCNF CD101 CD14 CD160 CD19 CD1A CD1B CD1C CD1D CD200 CD200R1 CD207 CD209 CD22 CD226 CD247 CD274 CD28 CD300A CD300C CD300E CD300LB CD300LD CD300LF CD300LG CD33 CD34 CD36 CD3D CD3E CD3G CD4 CD40 CD40LG CD74 CD79A CD79B CD80 CD81 CD86 CD8A CD8B CD96 CD99 CDC16 CDC20 CDC23 CDC26 CDC27 CDC34 CDC42 CDH1 CENPE CHUK CLEC2B CLEC2D CLEC4G CLTA CLTC COL17A1 COL1A1 COL1A2 COL2A1 COL3A1 COLEC12 CRTAM CSK CTLA4 CTSA CTSB CTSC CTSD CTSE CTSF CTSH CTSK CTSL CTSO CTSS CTSV CUL1 CUL2 CUL3 CUL5 CUL7 CXADR CYBA CYBB DAPP1 DCAF1 DCTN1 DCTN2 DCTN3 DCTN4 DCTN5 DCTN6 DET1 DNM1 DNM2 DNM3 DTX3L DYNC1H1 DYNC1I1 DYNC1I2 DYNC1LI1 DYNC1LI2 DYNLL1 DYNLL2 DZIP3 ELOB ELOC ENAH ERAP1 ERAP2 EVL FBXL12 FBXL13 FBXL14 FBXL15 FBXL16 FBXL18 FBXL19 FBXL20 FBXL22 FBXL3 FBXL4 FBXL5 FBXL7 FBXL8 FBXO10 FBXO11 FBXO15 FBXO17 FBXO2 FBXO21 FBXO22 FBXO27 FBXO30 FBXO31 FBXO32 FBXO4 FBXO40 FBXO41 FBXO44 FBXO6 FBXO7 FBXO9 FBXW10 FBXW11 FBXW12 FBXW2 FBXW4 FBXW5 FBXW7 FBXW8 FBXW9 FCGR1A FCGR2B FCGR3A FGA FGB FGG FKBP1A FYB1 FYN FZR1 GAN GLMN GRAP2 GRB2 HACE1 HCST HECTD1 HECTD2 HECTD3 HECW2 HERC1 HERC2 HERC3 HERC4 HERC5 HERC6 HFE HLA-A HLA-B HLA-C HLA-DMA HLA-DMB HLA-DOA HLA-DOB HLA-DPA1 HLA-DPB1 HLA-DQA1 HLA-DQA2 HLA-DQB1 HLA-DQB2 HLA-DRA HLA-DRB1 HLA-DRB3 HLA-DRB4 HLA-DRB5 HLA-E HLA-F HLA-G HMGB1 HRAS HSPA5 HUWE1 ICAM1 ICAM2 ICAM3 ICAM4 ICAM5 ICOS ICOSLG IFI30 IFITM1 IGH IGL IGLL5 IKBKB IKBKG INPP5D ITCH ITGA4 ITGAL ITGAV ITGB1 ITGB2 ITGB5 ITGB7 ITK ITPR1 ITPR2 ITPR3 JAML KBTBD13 KBTBD6 KBTBD7 KBTBD8 KCTD6 KCTD7 KEAP1 KIF11 KIF15 KIF18A KIF20A KIF22 KIF23 KIF26A KIF2A KIF2B KIF2C KIF3A KIF3B KIF3C KIF4A KIF4B KIF5A KIF5B KIF5C KIFAP3 KIR2DL1 KIR2DL2 KIR2DL3 KIR2DL4 KIR2DS1 KIR2DS2 KIR3DL1 KIR3DL2 KLC1 KLC2 KLC3 KLC4 KLHL11 KLHL13 KLHL2 KLHL20 KLHL21 KLHL22 KLHL25 KLHL3 KLHL41 KLHL42 KLHL5 KLHL9 KLRB1 KLRC1 KLRD1 KLRF1 KLRG1 KLRK1 KRAS LAG3 LAIR1 LAIR2 LAT LCK LCP2 LGMN LILRA1 LILRA2 LILRA3 LILRA4 LILRA5 LILRA6 LILRB1 LILRB2 LILRB3 LILRB4 LILRB5 LMO7 LNPEP LNX1 LOC102723407 LONRF1 LRR1 LRRC41 LRSAM1 LTN1 LY96 LYN MADCAM1 MALT1 MAP3K14 MAP3K7 MAP3K8 MAPKAP1 MEX3C MGRN1 MIB2 MICA MICB MKRN1 MLST8 MRC1 MRC2 MTOR MYD88 MYLIP NCF1 NCF2 NCF4 NCK1 NCOR2 NCR1 NCR2 NCR3 NCR3LG1 NECTIN2 NEDD4 NEDD4L NFATC1 NFATC2 NFATC3 NFKB1 NFKBIA NFKBIB NFKBIE NPDC1 NPEPPS NRAS ORAI1 ORAI2 OSBPL1A OSCAR PAG1 PAK1 PAK2 PAK3 PDCD1 PDCD1LG2 PDIA3 PDPK1 PIANP PIK3AP1 PIK3C3 PIK3CA PIK3CB PIK3CD PIK3R1 PIK3R2 PIK3R3 PIK3R4 PILRA PILRB PJA1 PJA2 PLCG1 PLCG2 PPIA PPL PPP2CA PPP2CB PPP2R1A PPP2R1B PPP2R5A PPP2R5B PPP2R5C PPP2R5D PPP2R5E PPP3CA PPP3CB PPP3R1 PRKACA PRKACB PRKACG PRKCB PRKCQ PRKG1 PRKN PRR5 PSMA1 PSMA2 PSMA3 PSMA4 PSMA5 PSMA6 PSMA7 PSMA8 PSMB1 PSMB10 PSMB11 PSMB2 PSMB3 PSMB4 PSMB5 PSMB6 PSMB7 PSMB8 PSMB9 PSMC1 PSMC2 PSMC3 PSMC4 PSMC5 PSMC6 PSMD1 PSMD10 PSMD11 PSMD12 PSMD13 PSMD14 PSMD2 PSMD3 PSMD4 PSMD5 PSMD6 PSMD7 PSMD8 PSMD9 PSME1 PSME2 PSME3 PSME4 PSMF1 PTEN PTPN11 PTPN22 PTPN6 PTPRC PTPRJ PVR RAB7A RAC1 RACGAP1 RAET1E RAF1 RAP1A RAP1B RAP1GAP RAP1GAP2 RAPGEF3 RAPGEF4 RASGRP1 RASGRP2 RASGRP3 RBBP6 RBCK1 RBX1 RCHY1 REL RELA RICTOR RILP RIPK2 RLIM RNF111 RNF114 RNF115 RNF123 RNF126 RNF130 RNF138 RNF14 RNF144B RNF182 RNF19A RNF19B RNF213 RNF217 RNF220 RNF25 RNF34 RNF4 RNF41 RNF6 RNF7 RPS27A S100A1 S100A8 S100A9 SAR1B SEC13 SEC22B SEC23A SEC24A SEC24B SEC24C SEC24D SEC31A SEC61A1 SEC61A2 SEC61B SEC61G SELL SEM1 SFTPD SH2D1A SH2D1B SH3GL2 SH3KBP1 SH3RF1 SIAH1 SIAH2 SIGLEC1 SIGLEC10 SIGLEC11 SIGLEC12 SIGLEC5 SIGLEC6 SIGLEC7 SIGLEC8 SIGLEC9 SIPA1 SKP1 SKP2 SLAMF6 SLAMF7 SMURF1 SMURF2 SNAP23 SOCS1 SOCS3 SOS1 SPSB1 SPSB2 SPSB4 SPTBN2 SRC STIM1 STUB1 STX4 SYK TAB2 TAP1 TAP2 TAPBP THEM4 THOP1 TIRAP TLR1 TLR2 TLR4 TLR6 TNFRSF14 TPP2 TRAF6 TRAF7 TRAIP TRAT1 TREM1 TREM2 TREML1 TREML2 TREML4 TRIB3 TRIM11 TRIM21 TRIM32 TRIM36 TRIM37 TRIM39 TRIM4 TRIM41 TRIM50 TRIM63 TRIM69 TRIM71 TRIM9 TRIP12 TRPC1 TUBA1A TUBA1B TUBA1C TUBA3C TUBA3D TUBA3E TUBA4A TUBA4B TUBA8 TUBAL3 TUBB1 TUBB2A TUBB2B TUBB3 TUBB4A TUBB4B TUBB6 TUBB8 TUBB8B TYROBP UBA1 UBA3 UBA5 UBA52 UBA6 UBA7 UBAC1 UBB UBC UBE2A UBE2B UBE2C UBE2D1 UBE2D2 UBE2D3 UBE2D4 UBE2E1 UBE2E2 UBE2E3 UBE2F UBE2G1 UBE2G2 UBE2H UBE2J1 UBE2J2 UBE2K UBE2L3 UBE2L6 UBE2M UBE2N UBE2O UBE2Q1 UBE2Q2 UBE2R2 UBE2S UBE2U UBE2V1 UBE2V2 UBE2W UBE2Z UBE3A UBE3B UBE3C UBE3D UBE4A UBOX5 UBR1 UBR2 UBR4 UFL1 ULBP1 ULBP3 UNKL VAMP3 VAMP8 VASP VAV1 VCAM1 VHL WAS WSB1 WWP1 XDH YES1 YWHAB YWHAZ ZAP70 ZBTB16 ZNRF1 ZNRF2
Column: mmc2.xlsx-targets_by_immune_system_type-Reactome

Paper: PMC11116971
